Gene lists read by software from the paper's tables and supplementary files (Rummagene). Names were converted to human gene symbols, whatever the organism studied; row order is not kept.

Genes (30): AKT1 ALB APOL1 BMP7 CD93 COL14A1 COL4A1 CREB1 DLL1 ESR1 FBLN1 IGFBP5 ISL1 JPH1 MBOAT4 MT-CO2 NFKB1 NKX2-5 NRXN3 ONECUT1 PAX3 RBPJ RYR2 SKIL SMAD3 SYPL2 TRPC3 UMOD UNCX WNT7A
Column: fgene-12-595702.nxml--Gene
Caption: network centrality measures within the sub-network via some specific intermediate genes (Figure 6 and **Table 4**)  The description of the different genes displayed in Figure 6 extracted from the UniProt database (https://www.uniprot.org/)COL4A1ISL1CD93SMAD3AKT1JP1FBLN1COL14A1COX2RBPJRYR2UNCXC14orf60NFKB1HNF6ESRUMODCREB1DLL1SKILPAX3IGFBP5BMP7SYPL2ALBTRP3APOL1WNT7AGOATCSX

Paper: PMC8005585
